Paper: PMC11108207
Source: Rummagene, which extracts columns of genes from supplementary tables. Genes are given as human symbols even where the study used another organism, and not in the table's order.

Column: pone.0303044.s003.xlsx-List_of_genes-Gene
Genes (957): LRRC45, RPS19, OR2M5, PDCD11, ANKRD13B, TSKS, OR52E4, EEF2K, COL9A3, GLB1L3, DNAJB8, LMOD1, SLC7A5, EEF1A2, ZC3H18, PCMT1, IL3RA, LRBA, FHIP1B, OR51Q1, RNPEP, JAG2, ARHGAP21, PNPLA2, BTBD6, MLC1, ASIC2, RADIL, CALB2, METTL24, SAMD10, IRF3, SH3BP4, DPP6, OSBPL2, LRIT2, SDK1, FERMT2, OR6C68, GPR63, OR8J1, RAC3, ARL8A, GPR25, POLR3E, TOLLIP, ZFPM1, ZNF280D, F10, FAM78B, ERBB4, GMEB2, MMP2, OR52D1, METTL14, U2AF2, MYO19, THYN1, GINS1, TFDP1, INAVA, BCKDK, OR5M3, ARNT2, MUC5AC, LCORL, ARF6, MROH5, PPP1R27, MUC6, HRAS, MRPL23, INA, PLD4, COPS9, DNAJC25, TSNARE1, MRPL12, TRPC4, ABHD15, PIPOX, STMN3, TNNT3, ELOVL5, ZNF189, DUSP8, TRAM2, ATP8A2, KPNA5, MAPK8IP2, RNF166, AMPH, ASPG, NOG, KLHDC1, MGAT4C, FUZ, PSMC1, CNGA4, TMEM9, ASCL5, NCAM2, IZUMO2, VKORC1, ISOC2, OR2T12, CES1, DDHD1, PTGR1, LGALSL, NCOA1, PCMTD2, MICALL1, AKT1, MCRIP1, TSPAN10, TMEM179, OR51M1, PRDM1, FBXO9, TAF5, TRIM6, LPCAT1, OR56A3, ITGAM, BCL6, DHTKD1, MRTFA, NAT14, SST, FUS, KNDC1, FLT3LG, DDO, PTP4A3, ARFGAP1, LMF2, HEY1, PLXNB2, GJE1, OR6C3, GSTA3, KLHDC4, PPP1R12C, GCGR, NTSR1, MYLK3, RNF216, ADIPOR1, ARMC5, PDZK1, RGS19, LIME1, SLC2A12, PRKCSH, ZNF473, GPR132, GALNS, PRRG2, HDAC10, PRDM16, FASN, CELF4, CAVIN3, RPLP2, KLK12, TRPM7, SIGLEC11, PTPRD, GLP2R, BRSK1, ARMC7, ZBTB46, ASPSCR1, B3GNT6, SIGLEC5, ARID4B, MYO18A, ACTN1, MVD, CCDC106, MAFG, HGS, TNNT1, NDUFAF4, FUT9, DRC4, DPYSL4, AP2A2, SBF1, TEPSIN, SIGLECL1, RPL13A, CDK10, EPS8L2, ACR, URI1, KLHDC2, ANAPC11, NARS2, FSCN2, GNG10, GP5, NRDE2, USP46, DEF8, PABPN1L, SLC6A2, SRMS, OR5AS1, NAPSA, ACAD8, ZNF469, TMEM14A, CD160, ANO9, CDHR5, BHLHE23, LPCAT2, GATA2, AP2A1, GPT2, NCDN, POLR2F, FTCDNL1, ADM2, TBC1D17, POLR2L, SLC6A3, ALDOB, TRAPPC2L, ZNHIT3, ARHGEF1, NKX2-1, LRIT1, PGBD2, PRSS53, CUL4A, CLBA1, RICTOR, USP32, KCNQ5, SEMA5A, CPT1B, GAS6, PVALEF, PWWP2B, RBPMS, CRIP1, STK32C, SLC5A2, NOTUM, TUBB3, ABHD16B, GRHL2, NCAPG, SIVA1, PCOLCE2, PRMT1, TEX22, EPHA2, PTPRH, CALN1, HSPBP1, KCNC3, UFL1, IFITM3, CHAMP1, ATRIP, CLEC11A, TCFL5, ADGRA3, SUMO2, RYR1, TSPAN4, PFKFB4, UNC5D, RABL2B, IPO9, TCEA2, F7, RASSF7, ATP2A1, PTOV1, SLC25A22, TRIM72, SYT8, TTLL9, PIDD1, ATP11A, PROSER2, GHITM, TFB1M, OR52B4, LAMA5, RIMS2, PCM1, COX6B2, ACTN4, OXLD1, KLK11, SLC66A2, SLC12A7, ELOF1, SPINK8, PYCARD, AHSP, SORCS1, SHANK3, GATD1, PRR33, TRIM5, LAMC2, ADPRHL1, SGSM3, IL17REL, LRRC56, ZNF132, PPP3R2, OR8K3, ACP5, SPACA9, DHRS11, LRRC14B, TRIM34, NUDT14, CIMAP1B, IFITM10, FAM131C, NKX2-8, SPATA2L, DNAJA2, PAQR8, RASL11B, OR52W1, NEMF, CYBA, SCO2, ATP5MK, TNNT2, EPHA5, XKR6, NMBR, NFYB, TNRC18, TRIP13, CDH15, GRTP1, PRTG, CAMP, LY6D, KIF21B, ZNF276, ELF3, ARC, NPC1, OR52L1, WDR72, ZNF12, RASA3, CNN1, PPP6R2, PKP3, TIMM17A, SBK3, SLC16A5, CCKBR, MT1E, MUC2, OGFR, KCNQ2, UBE2S, DRD4, PCGF6, DHRS7C, TMEM255B, CILK1, BIRC7, TET1, SIRPB1, TUBGCP3, OR2M4, NKX1-2, DACT1, MRPL47, CCDC57, VSIG10L, CTU1, GTF2E2, DNAJC27, PRPF6, GSG1L2, CFAP46, SPIB, SHISA4, MED10, ADM, CCPG1, PGAP4, RPS6KA4, TMA7, SLC45A4, GLT8D2, CDT1, ZNF584, CENPO, KLK7, ALG12, IRX6, ACTB, HYAL3, CYP3A5, FOXI1, PRKCA, GFI1B, RPS21, AFTPH, AKAP17A, ACSF3, GTF3C5, HSP90B1, ZNF581, SLC38A10, NKG7, IL4I1, PPP6R1, SCFD2, TALDO1, KLK4, OR2L13, LHFPL6, LGALS7B, FRMD3, OR56B4, TFAP2E, BAHCC1, OPRL1, NCALD, SLC25A10, DUS1L, GPR37L1, KLK15, MC1R, SOX1, KCTD2, CACNA2D1, CLDND2, MZF1, BAIAP2, MOV10L1, EXOC3, GSR, RPN1, PTPN7, PANX2, ASPDH, SMIM18, MYADML2, TBX4, UBQLNL, FOXP2, NDUFAF8, SSH2, COL20A1, TUBGCP6, TEAD3, SLC2A4RG, SLC6A18, CAPN12, COX6A2, GPR158, CACNA1S, CBFA2T3, PPDPF, XKR7, GSTA5, RALGDS, ARL16, CEP72, DCXR, SLCO3A1, PTRHD1, TAOK1, ZNF865, TENM4, SEC24D, LMTK1, PIGB, YTHDF1, ELAC2, MIOX, OR5L2, RGR, RGS7, LIM2, TIAM2, ERC2, P4HB, JPH1, SPATS2, KCNH5, SRARP, CDC16, UBQLN3, LSP1, JPH3, LRRC27, ANKRD11, USP43, THEM6, ZNF19, ARHGAP44, NT5DC3, CNGB1, GCM1, SPG7, LRRC4B, SYT2, RPL13, SHANK1, CHRNA4, MT1A, SCT, DENND6B, MBNL1, SSC5D, TNNI1, CSRP1, ADSL, UBE2T, ARHGDIA, ACOT12, TCF25, ZNF579, CSN2, CDON, USP50, EPS8L1, BPTF, FBXO42, ZNF653, TTLL8, FHL5, KMT5C, NR1H2, ZFYVE9, PACS2, ARHGAP24, TULP1, TMEM150B, MYH14, ANKRD55, ST8SIA2, ALYREF, RALYL, TMEM238, DNAJC5, CEACAM18, SDHA, EFHC1, SCAF1, ZNF580, CRACDL, TMEM121, SLC9A3, ATP13A3, SPATA33, JAG1, ZNF33B, PHLDA3, OR52E6, KIF26A, ELAVL3, PAEP, RPTOR, ECSIT, KDM5B, IGFN1, CEP131, CLCNKA, GPR32, KIAA0319L, CCDC127, RTEL1, KCNG2, FOXK1, PSCA, OR52N5, TRABD, VTA1, TMEM80, PTK6, SELENOO, HCFC2, ZNF784, MTA1, CA5A, RRAS, DENND3, LGALS7, STAG1, OR8K1, RBAK, OTOS, KLK14, ETFB, RAET1G, SLC6A19, NUFIP2, BTNL2, MAPK11, VRK3, CAMK2G, DMRTC2, ARID5B, CCDC51, ADGRB1, EMC10, P2RY8, FANCE, CHMP6, CEL, NKAIN4, RPL28, LYPD2, NT5C2, TMEM190, GPR20, GDPD5, GMDS, GID8, OR51I2, RABIF, NPB, ADAMTS2, CABLES2, CRYBA1, SIRT7, ITGAD, SBK2, ZGPAT, FANCA, GP6, ARHGEF19, GBGT1, JRK, TDG, TERT, RDH13, EIF3K, SPATA18, OR56A1, CA4, SLC29A4, B4GALNT4, LSAMP, RBBP8NL, GPS1, RCVRN, ARSA, TASP1, CYB5R1, SERPINH1, NKX6-2, SHISA5, GRID1, KLHDC7B, ACP4, HYAL1, CHKB, ADSS1, LYNX1, APBB1, MMD2, IRF7, WFIKKN2, AKT1S1, KLK10, RPL10A, AHRR, NAA80, NEBL, ZNF524, ADCY3, GSTA1, DIDO1, PIGW, PRR12, CAPN5, GRK1, HCN1, PKP1, CCDC88B, CTU2, MCF2L, SPIRE2, CORO6, SMPD1, PRSS8, IL11, NME6, BANP, FGL1, GABPB1, SOX10, MED25, NPBWR2, IFITM1, NPLOC4, NOSIP, SLC22A31, SYT5, CDCA4, CCSER1, CPLANE2, CLPTM1L, CHMP2A, BRD1, SIGLEC10, CYP3A4, ACTG1, GIT1, RTP2, DPEP1, ZBED4, MRM1, PRSS36, MRGBP, LAD1, FCGRT, TP53I13, KLK6, PIM3, PRKD1, FSCN1, JAKMIP3, WIPI2, TRIM28, JPT1, KIAA1328, CPT1C, FNDC11, TNNI3, PARD3B, CHMP1A, GBP6, RAB7A, GPRC6A, ADGRG6, ITGAX, LMNTD2, PSMB2, TREX1, DNAAF3, TRPC1, PPP1R12B, H1-10, JOSD2, ASAH1, MAPK12, B3GAT1, KLK1, CDR2, CD79A, RCN3, ACER3, FAM162B, EPN1, PDCD6, PYCR1, LHPP, BRF1, PLAU, GATA5, KLK5, LGALS4, TMEM254, NKD2, OR6C75, PYGO1, NOVA1, SSBP2, PAPOLB, CRELD2, OR6C76, GRIN3A, MCM3, CD151, MAB21L2, SLC4A4, ZBTB42, TNFRSF6B, ADRM1, CNNM2, OR51I1, ARFRP1, TMEM86B, OR52E8, CHID1, PCCB, CRIP2, KIAA0586, LGR6, NT5C, PIEZO1, SLURP1, OR52H1, IL17A, LIN7A, PROZ, RAB27A, OAT, AHNAK2, ZMYM4, CEND1, MRPL50, NLRP9, DCUN1D2, INF2, RNH1, DBNDD1, CCDC137, TEDC1, ACTL6A, PTDSS2, FYB1, GARIN5B, BRD9, GBA3, OR52N2, PLXNB1, SYT3, MYBPC2, SLC22A16, SLC9D1, CRACR2B, CDHR1, TBPL1, FOXC1, ZFP36L1, PHRF1, CPNE7, SHISA7, KLK8, AK8, MYO1B, GARIN5A, CEP170B, CAMSAP2, RPS11, GRIK2, SYCE3, SLC27A5, KHDC1L, ZNF512B, NLRP2, TPPP, IGLON5, UPF3A, FBXL18, CTSD, RNF20, ZNF23, FAAP100, EEFSEC, CLDN20, VPS9D1, BABAM2, TNNI2, LRP11, NRP2, LAMA3, RAET1L, OR5D14, NETO2, ANKRD29, GGNBP2, MAP4K1, ADM5, PCID2, TAS2R1, DEAF1, UPF2, ABI1, PNKP, LAMP1, BCL2L12, ZNF446, SLCO4A1, KLHL12, UCKL1, ZNF175, ZFPM2, CENPX, NOX3, TMEM132B, PLXDC2, APRT, OR2M3, OR52B6, SPACA7, LYPD4, MOB2, ZBTB45, KLK13, TOB1, SLC17A9, CSF2RA, TGFB1I1, KAT8, OR52B2, CBLN2, USP8, IGF2, SOX18, SIGIRR, STRA6, RFNG, AP5Z1, MYT1, PCYT2, MDFIC, BNIP3, IL17F, GAS7, ATP4B, NUP62, BRSK2, ADGRA1, RNF115, NCAPH2, INPP5A, SLX4IP, SLC6A1, PDRG1, ATF5, UBE2M, ANKRD40CL, FIZ1, GSTA4, GBP4, SNAI3, PDE6G, ACBD5, ATP5PD, HSPB7, KLK9, LKAAEAR1, DNAAF4, TSC1, NAV1, ZNF628, SIGLEC8, POLD1, OR56A4, GSTA2, TPD52L2
